Paper: PMC7358598
Source: Rummagene, which extracts columns of genes from supplementary tables. Genes are given as human symbols even where the study used another organism, and not in the table's order.

Column: fonc-10-01105.nxml--Regulators
Caption: the “readers” YTHDF1, YTHDF2 and IGF2BP1; their regulatory effects in HCC are summarized in **Table 1**  Role of m6A regulators in HCC occurrence and developmentMETTL3METTL14YTHDF2YTHDF3YTHDFFTOFTO, METTL3WTAPKIAA1429IGF2BP1ZCCHC4METTL3, YTHDF1
Genes (9): FTO IGF2BP1 METTL14 METTL3 VIRMA WTAP YTHDF2 YTHDF3 ZCCHC4
